Source: Rummagene, which extracts columns of genes from supplementary tables. Genes are given as human symbols even where the study used another organism, and not in the table's order.

Genes (10): PIK3R5, ADAMTS18, MAP2K6, PRKCE, EGFR, KDR, VEGFB, EPAS1, CDH13, WWOX
Column: v1.xml-Table_2-Gene

Paper: PMC9613789
